Paper: PMC7581003
Gene lists read by software from the paper's tables and supplementary files (Rummagene). Names were converted to human gene symbols, whatever the organism studied; row order is not kept.

Column: pgen.1008926.s007.docx-0-SYMBOL
Caption: **S7 Table**  Feline LoF singletons in human genes under strong constraint.(DOCX)  Click here for additional data file
Genes (14): KIF5A, FBXW7, FAM13B, FBN2, UBR4, RORB, PRPF4, SH3PXD2A, LARP1, INCENP, ZNF384, PDZD2, MYLK, CYFIP2
